Gene lists read by software from the paper's tables and supplementary files (Rummagene). Names were converted to human gene symbols, whatever the organism studied; row order is not kept.

Genes (324): AASDHPPT, ABRACL, ABRAXAS1, ACSL4, ACTR3, ADD3, ADIRF, ADSS2, AIDA, AIRE, AKAP12, ALG5, ALPP, AMY1A, AMY1C, ANXA3, ARPC5, ARPP19, ATF4, ATOSA, ATP5F1C, AVPI1, B2M, BLZF1, BUB3, C2orf69, CAMK2N1, CBL, CCBE1, CCT6A, CCZ1B, CDAN1, CDC5L, CDV3, CENPW, CFAP418, CHMP5, CHPT1, CLEC2D, CLIC4, CLIP1, CLTC, CMPK1, CNBP, CNIH4, COP1, COPS8, COX7B, CRCP, CREB1, CRY1, CSF2RA, CTHRC1, CUL4A, DAPP1, DBI, DDX51, DDX52, DEK, DMC1, DNAJC10, DNAJC28, DNM1L, DSTN, DTWD2, DUSP6, EI24, EID2B, EIF1AX, EIF3A, EIF3M, ELOVL5, EOGT, ERGIC2, ERRFI1, ESM1, ETS1, EXO5, EXOSC10, FAHD1, FH, FKBP14, FKBP3, FLI1, FRG1, FYTTD1, FZD6, G3BP1, GALNT1, GAR1, GASK1B, GET1, GGH, GJA1, GLRX2, GMNN, GMPR2, GOLGA6L6, GOLGA8B, GOLT1B, GPX8, HACD2, HAT1, HDGFL3, HEBP2, HECW2, HIF1A, HIGD1A, HMGB2, HNRNPA2B1, HNRNPC, HNRNPU, HSD17B7, HSPA1A, HSPA4, HSPE1, HYPK, IER3IP1, IL10, IL17RD, IL18, ILK, INIP, INTS8, IQGAP1, ISCA1, ITGA6, KDSR, KPNA2, KTN1, LACTB, LAMA4, LAMB1, LARP4, LCOR, LDHB, LGALS3, LILRB3, LIMS1, LUC7L3, MAGT1, MAK16, MAN2A1, MAOA, MBNL1, MCM8, MCMDC2, MCTS1, ME1, METTL21A, MEX3C, MIGA1, MIMS2, MORF4L1, MPZL2, MRPL1, MRPL15, MRPL19, MSMO1, MTDH, MTMR6, MTPN, MTX2, MYADM, MYC, MYO10, MYO1B, NAE1, NAP1L1, NARS1, NDUFAB1, NDUFB9, NEDD9, NLRP8, NMD3, NMT2, NPTN, NR2F2, NRCAM, NTN4, NUCB2, NUP62, NXN, OCIAD1, OGFRL1, OGT, OSBPL8, OSTC, P4HA1, PABPC1, PAK1IP1, PAPSS1, PCNA, PDE4C, PERP, PHLDB2, PKIA, PKN2, PLEKHA1, PLOD2, PMAIP1, PNISR, PNN, PNPT1, POLR2J3, PPA2, PPCS, PPP2R3C, PPT1, PRKRA, PRRC1, PSMA3, PSMD14, PSMG1, PTBP3, PTGES3, PTMA, PTX3, QPCT, RAB11FIP1, RAB8B, RAD21, RANBP1, RBBP7, RBIS, RBM34, RECK, RELL1, RHOJ, RPL14, RPL23, RPL5, RPL7, RPL9, RPLP1, RPN2, RPS15A, RPS27, RPS28, RPS3A, RRAS2, RTN3, RTN4, RTRAF, S1PR1, SACS, SAP30, SAR1A, SAV1, SBDS, SEC24D, SF3B6, SHE, SKAP2, SLBP, SLC16A12, SLC25A51, SLC38A2, SLC44A4, SMARCA5, SMNDC1, SNAP23, SNRPN, SPTLC1, SS18, SULF2, SULT1A1, SUMO2, TARS1, TBC1D9, TCEAL9, TCP1, TIAL1, TM2D1, TM9SF2, TMED7, TMEM154, TMEM17, TMEM267, TMEM47, TP53INP1, TRAPPC11, TRIP12, TRMT10C, TSC22D2, TSLIG3A, TSPAN13, TXNDC9, TXNL1, UAP1, UBA6, UBE4A, UGP2, UQCRC2, UQCRH, UQCRHL, USP49, UTP3, VKORC1, WLS, WSB1, WSB2, XRCC2, XRCC6, XTBD1, YES1, YIPF4, YIPF5, YWHAG, YY1, ZFP36L1, ZNF14, ZNF146, ZNF281, ZNF395, ZNF430, ZNF483, ZNF486, ZNF521, ZNF549, ZNF682, ZNF69, ZNF738, ZRANB2
Column: 41598_2021_95909_MOESM4_ESM.xlsx-349DEGs_P_0_05_and_log_1-Gene_symbol
Caption: fold change, as shown in the volcano plot (Fig. 2A) and in Supplementary Information-Table **S3**  Supplementary Table S3

Paper: PMC8357955
